Paper: PMC10149687
Source: Rummagene, which extracts columns of genes from supplementary tables. Genes are given as human symbols even where the study used another organism, and not in the table's order.

Column: fmed-10-1165786.nxml--Antigen
Caption: to label, in separate samples, T lymphocytes, B lymphocytes, monocytes, NK cells, and granulocytes (**Table 3**)  Antibody panels to identify immune cell subsets by flow cytometryCD279CD8CD45CD38CD69CD3CD28CD45ROFVSCD4CD57CD335Lin(CD19/CD14/CD123/CD11C/FC)CD127CD56CD314CD16CD123CD15CD14Siglec8CD54CD11bCD181CD64
Genes (15): CD19, CD28, CD14, CD40, CD27, CD38, CD4, CD163, CD274, IL7R, PDCD1, PTPRC, CCR7, TLR4, CD80

Column: fmed-10-1165786.nxml--Antigen_1
Genes (18): FUT4, IL7R, CD28, CD14, NCAM1, PTPRC, FCGR1A, CD38, NCR1, KLRK1, B3GAT1, CD8A, CD4, CXCR1, PDCD1, CD69, IL3RA, ICAM1
